Paper: PMC13766255
Gene lists read by software from the paper's tables and supplementary files (Rummagene). Names were converted to human gene symbols, whatever the organism studied; row order is not kept.

Column: pone.0361034.s001.docx-13-Code_group
Genes (6): C6, C7, C4A, C5, C2, C3
